Source: Rummagene, which extracts columns of genes from supplementary tables. Genes are given as human symbols even where the study used another organism, and not in the table's order.

Genes (15): AKT1, ARID1A, ARID2, BRAF, CTCF, EGFR, ESR1, FGFR1, FOXA1, KRAS, MAP2K1, MYC, NF1, PIK3CA, PTEN
Column: v1.xml-Table_1-Gene

Paper: PMC7169993
